Gene lists read by software from the paper's tables and supplementary files (Rummagene). Names were converted to human gene symbols, whatever the organism studied; row order is not kept.

Genes (8): MUC6 ADNP2 RABEP1 KIF1B MUC4 PADI6 PRIM2 POU2F2
Column: 13148_2020_925_MOESM6_ESM.xlsx-F1-Gene_knownGene
Caption: we looked for rare homozygous and compound heterozygous variants in their mother (Additional file **6**)  Additional file 6: Table S3. Maternal genetic variants in homozigosity or compound heterozigosity identified by WES

Genes (17): KIR2DL5B ANKS1B OR11G2 NPIPB15 PBX3 SPATA31A3 LIN54 ATXN3 KIR2DS1 MBTPS2 SSX2IP KIR3DL2 SLC35E2B PADI6 OR4A16 SSTR1 ANKRD17
Column: 13148_2020_925_MOESM6_ESM.xlsx-F2_I-4-Gene_knownGene

Genes (9): ZSCAN21 BLTP3B PLIN4 PADI6 OR8U8 MYO19 KIR2DS5 RABEP1 KIR2DL5B
Column: 13148_2020_925_MOESM6_ESM.xlsx-F3_I-2-Gene_knownGene

Genes (7): PADI6 NLRP2 NLRP5 OOEP NLRP7 UHRF1 ZAR1
Column: 13148_2020_925_MOESM8_ESM.xlsx-Foglio1-Unnamed_1
Caption: the complexity of phenotypes associated with MLID and maternal variants so far (Additional file **8**)  Additional file 8: Table S4 . List of the maternal-effect gene variants associated with MLID in the offspring identified so far and corresponding clinical phenotype

Paper: PMC7489023
